Source: Rummagene, which extracts columns of genes from supplementary tables. Genes are given as human symbols even where the study used another organism, and not in the table's order.

Genes (15): YTHDC1, ALKBH3, METTL5, WTAP, YTHDF2, CBLL1, METTL14, ZCCHC4, METTL16, YTHDF3, YTHDC2, ZC3H13, VIRMA, ALKBH5, HNRNPA2B1
Column: 12943_2023_Article_1746.nxml--Type
Caption: m6A regulators have been developed, among which FTO inhibitors are the most prolific (Table **4**)  The functions of small-molecules targeting m6A regulatorsMETTL3-METTL14-WTAP complexMETTL3FTOALKBH5IGF2BP1

Genes (6): YTHDF1, YTHDF2, METTL3, METTL14, FTO, ALKBH5
Column: 12943_2023_Article_1746.nxml--m

Paper: PMC9942356
